Paper: PMC12871069 (part 2 of 2)
Gene lists read by software from the paper's tables and supplementary files (Rummagene). Names were converted to human gene symbols, whatever the organism studied; row order is not kept.

Column: NIHMS2130134-supplement-15.xlsx-human_E1_vs_E0-Gene_name
Genes (2282): PPP1R26, SPNS2, MACC1, CCDC9, RNF207, ANKRD63, IRF7, PPFIA4, KCNAB1, REM2, HHEX, RYR3, SLC18A2, FGR, SOAT1, TMEM54, EPAS1, BBOF1, PDLIM1, TOX2, TST, ARSG, FSCN1, ACSL5, IFIT2, NAT8, PLEKHO2, NBPF3, TIMELESS, SNN, TPCN1, RNASE2, STAG3, MGAT4A, CFLAR, ZG16B, EGLN3, HCAR2, ITM2C, SMCO2, FTH1, HRH2, BCL2L14, MAML3, MYCN, IQSEC2, NDUFA9, NUCB1, CCDC102A, RHOB, SPPL2A, ORMDL3, SIPA1L2, NUB1, ZNF362, MOV10, TNFRSF9, EFHB, HEATR6, TRIM6, DNAAF11, MDGA1, RBM43, PATJ, TMEM176A, CASP10, VAMP5, GNA15, PPP1R3D, NBPF1, LRRC25, TRPC6, FERRY3, TEKTIP1, APLF, LRP12, TRAFD1, FRAT1, APOBEC3C, TVP23A, ALPK1, CALHM6, SIGLEC14, PVRIG, TENT5C, DOCK10, CA2, FAM229A, DOT1L, ADAR, RNF125, HIC1, GBP4, NCOA7, CMTR1, BYSL, TBX1, HSPA1A, PSME1, STK39, SLC7A5, HAVCR2, TKT, SLC19A1, FAM107B, CLDN18, EMC2, KLHL3, ECE1, MTHFD1, DKK4, MYO1A, TSPO, CLEC4E, BAK1, LYRM7, USP42, LAP3, SLC18A1, HLA-DMA, SCAI, TUBA4A, OXER1, ITPRIPL2, RHEBL1, ADI1, CA4, PEPD, SLC8B1, PIK3R6, STEAP3, SLC41A2, LAG3, CTSH, PANX2, CASP7, CCDC86, CDKN2D, C4A, EDARADD, RGS13, GSTK1, CRIM1, ARHGAP6, KLF3, ZNF441, TSSK3, LAMTOR4, SMIM10L2A, RNF144B, PHACTR1, DNAJC1, ZNF442, SRGAP3, FUZ, RGS10, CYBB, PTPN7, KCNQ1, CST7, KCNAB2, PRSS36, ABCA13, CEPT1, KBTBD11, POLD3, CLIC2, TGDS, KDSR, SLC25A27, AHNAK2, SGO1, DENND1A, IRAK2, CD160, KCNK6, SAMD9, BMAL2, CSF2RB, SMCO4, RAG1, HCAR3, CLEC11A, SYCE1L, CNTLN, GRB10, MXD4, IL6R, CXCL1, ZNF439, APOL1, IRAG2, DZIP3, EID2, TCN1, SUOX, GALNT12, KCND1, CD24, ODF2L, PLBD1, LONRF2, SELENON, MGAM2, CEP85, RCN1, EPSTI1, STARD5, LINGO3, TNFRSF14, SNRPN, GGTA1, CUEDC1, ERAP1, SERPINB10, CEP250, CABLES1, XYLT2, NXT2, CDIP1, ZBED1, RHBDD1, DNAAF1, RHPN1, OR52P1, SNTB2, SLC60A1, SELPLG, HMGCS1, P2RY13, ANKRD22, LY96, TENM1, ESR1, CD151, TJAP1, BTNL8, CFAP92, OR52N4, NT5C, REEP4, NLRP1, SSH3, PSMB8, SLC35A4, ADHFE1, CSF1R, SLC40A1, C19orf12, CCRL2, GLCE, FCER1A, HPGD, DDX21, BID, CPNE2, CEBPA, LDLR, ZBTB4, ADORA2A, TDRD7, CCDC112, PPT1, SLC25A38, CFAP97D1, RHBDD2, RAB44, ZNF597, DGKG, EPG5, GTPBP1, OPRL1, MXRA7, MMAA, CD302, C16orf54, ICA1, KIAA0040, TNFSF10, CXCL13, PDK4, CLEC4A, ABCF1, PIP4P2, PPIF, ALDH6A1, SMARCA2, PTPN4, RNF115, OGFR, OR56B2, BATF2, SPHK1, SLC43A3, CHST2, TRIM65, MGAT4B, GBP1, SPTBN1, SRPK2, HLA-DQB1, P2RY14, ZNF530, PGM2, TRAF2, HEATR4, DSE, ANKLE1, TESC, CDC42EP2, NEURL3, SHMT1, ARHGEF11, MXI1, TMEM51, ATG7, ADAMTS14, SEMA4A, ZBTB42, PRSS51, IFI44L, LITAF, JUNB, AIM2, GABPB1, TTLL9, OSGIN2, MCCC2, CXCR2, PI3, PRKCZ, KIFC3, ACAP1, NADK, PRUNE2, C5orf15, LTBR, CD38, WNT5B, HLA-DQA1, ADD3, CELF2, SYTL1, TNFAIP6, GORAB, CFAP58, CEP131, LRRK2, CRISP2, TTC3, AGAP3, TP53BP2, HECW2, PIK3AP1, CCL3, NUP210, SLC9A7, MYO18A, PSMA2, NSUN4, ZBTB10, TUT7, PLCB2, CR1L, MED21, ROPN1L, DMD, PGP, TMT1A, FRMD3, LMLN, IFI6, PKDREJ, GPR34, CCL3L1, TNFRSF10C, SVIL, ZNF831, ADISSP, EPS15L1, EIF2AK2, GDPD3, TBC1D2B, RAB19, CYP4F3, DDI1, PMP22, FAM222B, CTSS, CMTM7, PLA2G7, TMEM176B, FAM241A, GNA13, CYB5B, CLIC4, NANS, THBS4, TAP1, CXCR4, DRAM1, IFI16, TLR8, IL6ST, HMGN3, CARD16, PDZD8, G0S2, GKAP1, DEFA3, AOAH, ADGRG6, CDK2AP1, IL10RA, HAPLN3, SLFN5, IFIT5, SLC1A2, LIPE, SLCO4C1, PGLYRP4, EEPD1, PDE4B, TMEM123, CMTM1, RAB40C, N4BP2L1, SLC39A1, CD48, L3MBTL4, RASSF1, GATA2, SHE, GRK5, ANXA9, PLEKHO1, SDE2, MBP, TREML2, ZMYND8, PSRC1, PCYOX1L, TDRD6, JDP2, SLC24A1, ADORA2B, PALM2AKAP2, S100A12, PLAUR, COLQ, IKBIP, SCUBE2, TTC9, ATP2C2, STAT4, KIF21B, CCDC24, GADD45A, IGFLR1, FNDC3A, ZFPM1, LCAT, BAIAP2, P2RX7, RASA3, OSBPL5, FHIP1A, GNG7, GNAL, ZFP64, SLC67A2, STARD8, GYPC, PDRG1, STOX2, ZNF563, PFKP, DENND2C, RHOC, PTGDR2, PTPMT1, S100A4, XKR8, APOL3, OGFRL1, TACSTD2, PLD4, CTSO, BTG3, MUC1, LRRC27, RTEL1, SUCNR1, TNR, ATXN7L1, CREG1, SLAMF7, MPRIP, MAP3K20, PRTN3, S1PR1, STX11, OAS3, UST, RPF2, CDKN1A, RAB5A, WDFY1, DEF8, CD83, RALGPS2, GAS7, GPR141, ALOX5, MZT2A, TRPV1, SELL, MMP25, CXorf65, RAPGEF3, ACHE, ZNF267, NLRP12, P2RY2, LRRN3, AFDN, PSTPIP2, NUPR1, DARS1, EBPL, NINJ2, ZC3H3, PRCP, BTNL9, RCN3, HS3ST3B1, SLC29A1, FBXW8, RNF166, VWA5A, PYROXD2, MLLT6, LRMDA, AUH, RXRA, TBC1D2, ZNF792, RBCK1, SLC35F2, C1QTNF7, TBC1D30, PSD, LDLRAD4, PLEKHA1, PARP15, SYNE1, BRICD5, HLA-A, FNDC9, ABCC6, TICAM2, SEC61B, SYCP2L, MROH7, AJAP1, ZNF823, MMP8, GRINA, CCDC125, CYREN, IL27, ZBTB32, SWT1, MX2, VCAN, PITPNC1, LIPM, SLC36A1, H1-2, TRIP10, CASZ1, TMEM132A, HLA-DPA1, CREM, ACCS, KPTN, SMG1, AIFM3, ANKRD13A, APOBEC3D, LONRF1, CLEC7A, NAALADL1, PLD3, NFKBIB, FGL2, TGIF2, IFNAR1, ZNF618, C12orf75, GIMAP5, ST6GALNAC3, ALAD, WARS1, RPA4, CES1, CRTAP, FNDC3B, SH3GLB2, ACKR2, APOA2, CISH, PARD6B, CR1, BTN3A2, ZNF174, CLEC4D, LRPAP1, PDLIM5, HLA-DRB5, ACSM3, FOS, LCN2, PAFAH2, NME4, KLHL7, ADPRH, NKD1, PRSS53, RASGRP3, NABP1, DUSP16, GPR68, ASCL2, YES1, DDX60L, AP1S3, LAMP3, FAM8A1, TSHZ1, SOWAHD, N4BP1, PTK2, RCAN3, DPH2, NEK6, ZNF589, LGALSL, C9orf40, PSENEN, BAMBI, ADAMTSL4, SH3BP2, SAMD9L, CCL4L2, VPS8, OCEL1, ATP10D, LILRB3, PREX2, MR1, ITGAM, DOP1B, IGSF6, AKTIP, WDR86, TARM1, TRIM34, SLC11A1, NFATC3, TIFA, ANKDD1A, SCG3, NR4A3, STAT2, TMEM181, PPA1, INSL6, PSMB3, ZNF704, CRTC3, SCML1, GIMAP8, ARMC7, VOPP1, KCNQ5, RRAS, NLRC3, PARP8, HMOX2, NRP2, ST3GAL1, GNB1L, ARL6IP6, SLC8A1, PTGS2, PRR12, VPS9D1, FGD6, RBM11, GPC5, OXT, WLS, DHRSX, XPNPEP1, CPLX2, RASGRP2, FGD4, H4C3, PILRA, SCO2, PSMA4, SLC17A9, SLFN11, SPICE1, DOCK4, SLC35D1, TTC22, TNNI2, RASSF7, GBP2, MAPK1, TLE1, PRDM5, RGS14, HGF, NFKB1, NEMP2, GARNL3, TESK2, MIMS2, SLC25A29, EFR3A, F3, TRIM21, CR2, CCDC146, MOB3C, DENND11, CCL5, NBPF9, CNTNAP1, TMEM273, STAT5A, GTPBP4, SSPN, NUDCD1, DOCK9, AMIGO2, PRR5L, TSPAN18, FBRS, PLAC9, IQGAP2, BACE2, PDE7A, KHDRBS3, SHISA5, VCPIP1, UBE2E1, ARHGAP9, SESTD1, EPB41L5, PABIR3, TNFRSF10B, PRKCH, SCPEP1, UBE2E2, SLC25A2, PXT1, SFXN5, ARAP2, SLC24A4, TSPAN32, COA6, PPM1H, B4GALNT3, LRCH1, LRRN1, CYTL1, INTS9, FAH, CMTM4, C5AR1, CBX8, JAK2, KIF3C, MAP10, ASPRV1, SYTL3, TBC1D10C, NR1I3, NTN1, FBP1, RILP, PSD4, TMEM272, IL12RB2, ALDH1A1, CD4, CASQ1, MYH13, PHKG2, CHMP5, ATP8B1, MIF4GD, BRCA2, NPFFR1, TRABD, DGKH, PSMB10, SOCS2, ATF3, WEE1, REC8, FBXO6, CSRP1, FCGR2C, SFXN3, GPN3, HIVEP3, GPAT3, ELK4, SPRED2, PUS3, CTNND1, DOK7, DDX43, DUSP10, UVRAG, ACTN1, CLOCK, FUT7, EXOC3L1, C1QTNF3, P2RX4, BTN3A3, IFI44, CFAP70, ANOS1, SRC, SLC20A1, GPR174, TDRD10, MAML2, FCGR3B, PATL2, POLB, COL18A1, RALGPS1, SULT1B1, GOLGA8O, PCOLCE2, RAB39A, GLDN, CYP4F12, DHX37, LPL, ARID5B, ARLN, NFE2, SLA2, STN1, HSD3B7, HLA-G, RNF144A, RBM47, TECTA, TLR7, STK3, GDPD5, SEPHS2, MILR1, UBE2D1, MYB, NFKBID, CKLF-CMTM1, ALDH3B1, MLC1, FXYD2, SAMD4A, ADGRG1, NHSL2, NSMCE2, LGALS9, BHLHE41, TMEM205, FILIP1L, SLC39A8, PEAK1, CASP5, SNX10, DUSP15, UNC5A, PLEKHG3, CDCP1, ZCWPW1, RNF19B, PCP2, CCNG2, EBI3, SLC2A6, LACTB, USPL1, TMEM65, MCL1, HACD4, CD200R1, TOX, ISG20, NAPA, EBP, JAK3, CCR7, DEF6, KYNU, CYP8B1, NID2, OASL, SERINC2, NKIRAS1, ACADSB, SHOC1, VSTM1, TFEC, RFX5, SPINT1, ABHD11, SCN9A, NPC1, GPR84, GK, MFSD6L, TLE3, FCHO1, RITA1, NPRL2, SLAMF6, ATOX1, TSC22D3, IRF1, IL9R, S1PR4, CDA, CFH, MYO5B, IMMP2L, FCAR, NEMP1, BICDL2, RERE, TGM2, CAT, PIR, NFKBIZ, ACO1, ADRB2, LPIN2, DPY19L3, YPEL4, CHPT1, PARVB, SAMD8, RPS6KC1, IRF5, CALCRL, NPC2, LRRCC1, RARA, H3C12, NKX6-2, GPR153, CXCL10, IL2RG, STAT1, STX17, SLC25A22, HEBP2, EPHB6, ZMYND11, MINDY2, OAZ2, SLC8A3, TNS3, SYNPO, VWF, CD14, SLC24A3, TOP1, MCOLN2, XAF1, MIA3, PARP3, RHOBTB3, HLA-DOA, APOBEC3F, CXCL9, TIMM10, HK3, LIX1L, CCDC159, NR4A1, EBF4, STEAP4, CXCL11, TFF3, PLB1, PAQR7, APOC1, JAZF1, SDC4, RHOQ, ANKRD34B, ZNF20, VASH1, KRT23, TRANK1, NIPAL4, GFI1B, CALM1, UBE2Z, MPO, LMNA, COL4A4, PKIG, PLCXD1, IDO2, PLN, ATP8B2, ASB2, PLSCR4, PSMA5, AGRN, SLC15A3, CBX4, TCF7, SPATA13, LNPK, POMP, IL33R, PLCG1, SNX21, DOK2, SAPCD2, DAPK2, POLR3K, CCDC194, TAPBP, TMEM131L, ST6GAL1, IL4I1, CD82, FCN1, EMILIN2, HSPA1L, TASOR2, HOOK2, HNRNPA1L2, GRIPAP1, PSMB1, DEPDC1B, C15orf61, CETP, CATIP, GPR183, CFD, DNAH14, LACC1, COLGALT1, KLHL22, MAFF, OR52N1, STOML1, TTC39A, ABAT, POU2F2, LIPN, NR2F6, DTNBP1, RAB12, IL13RA1, RNF175, SPNS3, PKM, RAB3D, ERLIN1, NFAM1, CDH26, VCAM1, PTX3, IRGQ, CBFA2T3, REX1BD, FARP2, MTHFD2, ALDH1A3, TBC1D10A, IL12RB1, TUBA3D, WWC2, BCL2L11, IVNS1ABP, ZEB1, MFSD2A, GCH1, GLIPR1, STX10, CEACAM8, B3GNT8, FBXL20, ZMYND10, APOBEC3A, PTP4A3, CD40, DUSP7, ACACB, UTRN, NLRX1, TXK, SMTNL1, PDE4D, STAP1, SLC9A8, PLIN2, TLR2, WDR11, IKBKE, CREBRF, DCK, USP13, EEIG1, SAMD14, BCL3, DDAH2, RUBCN, PSMB2, LY6E, VPS13C, LGALS12, DENND4A, RIPOR2, FGFR2, SIGLEC7, SLC47A1, SCP2, EHMT2, SERPINB8, PSMA3, KCNJ2, PDGFD, CD80, DUSP2, ABI3BP, NQO2, CEP85L, H1-10, ALDH1A2, PIEZO1, CD86, SP140L, MYBPC3, CCDC136, ZNF607, DYNLT1, SKI, EMC9, USP25, LIMS1, TMED8, SIGLEC5, THBS1, SLC6A12, MMS22L, TMSB10, HAL, CD33, ESRP2, FAM151A, ABTB1, FCGR3A, CORO1A, GSTM4, ADA, OLFM2, CTSF, DNPEP, TASL, SOD2, AMER1, CASP1, CD177, APOE, IFITM3, POLR3D, LLGL2, OAS2, HBG2, DESI1, MROH6, TNFAIP2, SIDT1, ITGA6, SHFL, ABHD4, PLEKHM2, CD69, ABHD15, KIT, PSTPIP1, TACC3, TMEM208, ORAI3, STMN3, ZBTB46, NECAP1, PBX1, NSUN5, LPXN, CNTNAP3, ANKRD55, LTC4S, RGS1, ACTA2, SSBP2, ZXDA, PIK3CD, NFIA, VMP1, LYRM1, KLHL13, HINT1, KLF10, ZNF185, DENND5A, UBASH3B, PP2D1, EGR3, CYB561A3, KLHDC7B, P2RX6, UBE2L6, SDAD1, MZT2B, DUSP4, CYP2R1, P4HTM, DEFA4, FREM1, PANX1, MME, IGF1R, CYSLTR2, RPS9, LILRA1, CLMB, CYB561, TMEM229B, PHACTR3, MCF2, SAV1, LIPJ, MTFR1L, CTSG, JADE2, CACFD1, RASGEF1B, FLI1, SANBR, LPAR1, CXCR1, TBX21, AP1AR, ZDHHC18, CRHBP, BTN3A1, ISOC1, MREG, NR4A2, MS4A3, HCFC1R1, TLR1, TESMIN, ID2, CYB5A, IFIT1B, COX11, CSTA, BEGAIN, PRRT2, CNDP2, ETS2, TCF7L2, RNASET2, VLDLR, GPNMB, PIK3IP1, SAMHD1, ABCC4, HAAO, EXPH5, ZNF496, IL32, CFAP44, SLC12A7, C1QTNF1, SH2D4B, CENPV, IFITM1, RUFY4, CNPY4, LIPF, SLC12A9, MYOM1, MPZL1, PLAT, PARP9, NFKB2, TOMM40L, SP140, OTUD4, SLC4A8, CTNNBIP1, CCL4, RNF213, GPR65, ICAM3, SGPP2, SGCA, TEP1, PLCB1, PRPS2, ZMIZ2, ACOD1, EPN2, ARHGAP31, SPATA21, MIEF2, ASRGL1, TMEM140, ARRDC3, MINAR1, MYCBP2, PINK1, PPTC7, PDLIM2, NFE2L2, CASTOR2, ERP44, GPR137, XIAP, TMEM184B, PDE3B, OGFOD2, ZNF32, PLEC, SLC39A10, GBP5, HERC6, ZNF200, LMTK2, GNA11, CASP4, MAZ, BRI3BP, PCED1B, SMYD2, AANAT, ACVR1, UBD, WDR89, RAB3C, PGLYRP3, RAP2C, FAM124B, SH2B3, LRRC8B, KDM7A, RPS6KA2, ZC3H12A, IDO1, KPNB1, CEP43, ZNF705A, PPRC1, PARP12, PLCXD2, TYSND1, HIGD1C, TBXAS1, CCDC73, GNG2, SPART, GSR, LIPT1, CBLN3, CD101, TXN, RHOU, SLAMF8, SYCP3, SLA, TMCC3, PARP10, KBTBD3, ST3GAL5, ABCE1, NR6A1, MVD, IRF4, CTU2, PPM1N, FHAD1, FGD2, UPB1, ITSN1, IL21R, CDC42EP3, MBNL2, TET1, COXFA4L3, NUP62, MALT1, AGFG2, MEFV, SLC28A3, CCNA1, DTX3L, WSB1, NAB1, IGFBP7, TAF8, BST2, GNS, TSPAN17, ARHGAP4, ABCC5, IL1RAP, CCDC171, GBP3, TP53I13, LIMCH1, HIVEP1, LYPD8, VWA3B, PCBP4, BIK, GREP1, GTF3C6, SCARF1, SLC49A3, ETV5, ITGB8, ELANE, ANKRD18A, IL1R1, TMEM63B, EPM2A, EVI2A, SLC31A2, IL23A, DNAJC10, TICAM1, PSMB9, FNBP1L, TTC39B, UBTD1, NFAT5, RAB24, PLXNA2, PELI1, ATP2B4, MGAT5, CSF2RA, CORO2A, RELB, SCARF2, CFP, INPP1, RDH14, ENPP2, SSTR2, HIVEP2, SLC12A4, MSRB2, DEPTOR, ZNF385D, BLVRA, IRF8, RAMACL, SPECC1, HLA-DMB, GOLGA8B, P2RX1, INPP5A, FYTTD1, KCNH4, EDEM1, DYNLT3, SYNGR3, TNFSF13B, H2AX, GPRASP1, SRP19, CD2AP, TMEM71, USP9Y, KLF5, TRIM47, DACH1, EEIG2, GADD45B, CCND1, RTL5, PTPRC, ZNF66, ENDOV, DPEP2NB, SECTM1, IFIH1, OR2I1, LY9, KLF2, TIMP2, DISC1, PGAP1, SLC7A8, FZD9, HEXD, DRC4, MAML1, MTURN, FAM117B, IFIT1, C3orf22, GSDMD, PPP1R15A, NRXN2, SFT2D2, SIPA1L1, PLAAT3, HEMK1, TMC6, PXN, KLHL21, PDE3A, HYAL3, BEAN1, OPTN, GDF11, PLEK, AGPAT3, LANCL2, DNAJA1, CHRNB2, SLC11A2, PSMB4, FBXO39, ELOVL7, RNASEK, BCL2L15, CD9, FGD3, TPST2, SOCS3, IL16, GOLGA8N, TUBGCP4, GRID1, CEACAM6, TLR6, SRPK3, ERAP2, S100Z, CHST13, CABIN1, S1PR2, HYAL1, H2BC13, PGPEP1, GPR27, SERPINB9, TFDP1, NDRG3, SREBF1, COL4A1, JADE3, NXT1, TMEM106A, ZNFX1, TCF4, APBB1IP, OMG, H3C6, PLSCR1, PPP2R3B, VRK2, NAMPT, HEXB, DHX58, BAZ1A, NOD1, HP, MYOF, TYMP, SNAI3, GIT1, SLC35G1, ACAN, GNG10, SLC22A5, ATP10B, MT2A, GPD1L, DGKZ, TCAF2, NUDT4, OGG1, THYN1, RAB4A, NT5DC3, ABCA2, BACC1, SIGIRR, FAM78A, GPR35, CYFIP2, TLDC2, SMAD3, TANK, ASB13, LTB4R, ST14, MGST2, AEN, NQO1, FCGR2B, PARVG, DZIP1L, AZU1, CD74, BACH2, BPI, MTG1, ZBP1, FCGR2A, SERPING1, TRIM56, FOCAD, TRIM69, ZC3H12C, SHROOM4, TRIM14, SZRD1, ATP2C1, IL34, AP1M1, GPR87, MAP1LC3A, CACNG8, IRF2BP2, TEC, ATXN7, B9D1, HMSD, PI4K2B, ITPKB, CMPK2, ADAT1, ZCCHC2, SPRY1, PRAG1, PORCN, ZSCAN29, MYH15, HELZ2, PTGIR, NRBP2, PLCD3, ARHGEF3, LILRA6, ADAM19, SURF6, KIFC2, NF1, CCDC200, CSNK1A1L, ABCA7, ICAM1, BMF, TRPM2, APOL4, MEX3B, CCR3, ZNF449, RTP4, CD36, ATP8B3, SLC25A47, TNFRSF4, EGR2, PRMT1, MANBAL, RD3, PLA2G15, GPR33, SPATS2L, PTPDC1, RIGI, POLR1F, OSBPL7, L3MBTL3, GLS, CAMKK1, PARP11, RHBDF2, CARD9, NHSL3, DIP2A, SLAMF1, RAB39B, CAPRIN2, FANCA, TSEN34, CYYR1, DMXL2, TLR10, C21orf58, GPBP1, DDHD1, FRRS1, ACSL1, AKT1, NIBAN3, CD180, UBQLNL, NCR3LG1, TRIM26, RNLS, LYSMD2, PTP4A2, HDC, HIP1R, MGAT3, GIPR, RALB, NACC2, MGAM, TRAF1, AKAP7, SFXN1, CD52, CLEC6A, NEB, C10orf105, MITD1, MEAF6, GRIK1, IGF2BP3, CTTNBP2, ARFIP1, RNASEH2B, ABHD1, NOG, USP18, CHST15, ACSM4, TOB1, ATF5, MBOAT7, KMO, HLA-DOB, BTN2A2, LRFN1, AQP9, DIAPH2, IL7, ZFP36, IFIT3, ATP6V1B2, SMIM30, TPSB2, LIFR, KARS1, RIPK2, RIF1, SLPI, SLC2A5, CFL2, HEG1, TSPAN13, AGPAT5, CFB, MYL5, IL1RN, NAV2, FOLR3, MICB, GBP7, FLT3LG, CCDC62, BSDC1, SMPD3, TRPM6, PEA15, CCL20, PLAGL1, ADGRE5, MAN2B1, ZFP30, ADAM28, PCGF5, UBXN11, MEGF6, MINDY1, TOGARAM2, MITF, SLC49A4, SPRN, IQSEC1, SRFBP1, ZSWIM7, MICAL2, PECR, TNFRSF12A, IL15, TMC8, B2M, KCTD7, TPM1, SOCS1, TTC27, PIK3R3, NLRC5, MTHFD1L, KLHL5, TMEM165, IRF2, IFI27, OAS1, CRACDL, PLXNA1, LIPK, S100A6, BAHCC1, EHBP1L1, LYRM4, LRRC61, ATG3, ETV6, MYO5C, SMG9, PIM2, GSTM1, MFSD12, CAMP, FMNL3, CRISP3, ACOT11, DUSP3, TAP2, RAB37, DSC2, CCDC85B, CLC, C3, NUBPL, PHPT1, CHST12, HLA-B, KLHL23, CKAP2L, ATP2A3, CCM2, C1GALT1, MAPK13, PMAIP1, RPAP3, FSTL4, TNF, VPS26B, FXYD6, C13orf46, ZNF438, ZNF609, SLC66A3, MYO1B, RABGGTA, VILL, ADAM15, COL13A1, FPR2, ATP1A4, NT5DC4, CEBPE, TNFSF4, BTBD6, ENDOU, ADAMDEC1, KCNN1, MTF1, BIRC3, OTOF, ITGA7, DUOX2, DLGAP1, FAS, KCNJ15, MUSK, PHF11, NT5DC2, TRIM22, C1orf162, PTGER2, EZH2, JPT1, YIF1B, MPST, FHDC1, NET1, SP110, PNPT1, NRCAM, SCARB2, FLT1, GK5, SRBD1, SGMS2, SSBP4, GIMAP2, ASPHD2, TRAF3, SPSB1, PRELID1, MAN1C1, APOBEC4, CLEC2B, SLC35E3, EDN1, C4B, STAT3, ITGA1, PPM1F, FAAH, P2RY6, PTH2R, YPEL1, ALDH3A2, SMCHD1, BBLN, TRIM5, IL15RA, NPIPB5, BCL2L1, HORMAD1, MPPE1, TMEM38A, BNC2, CYBRD1, WFIKKN1, TAGAP, CPLANE1, AKR7A2, HLA-DQB2, PARP14, AGO4, SLC25A37, UBL4A, RSAD2, JAG1, RTN3, DPEP2, PNPLA2, PLAAT4, PIK3R5, TMEM185B, DYNLT5, MYBBP1A, DGLUCY, CCDC121, KLF7, ZC3HAV1, SCUBE1, FCRL6, CGAS, TNFRSF1B, L2HGDH, EAF1, DIXDC1, SMYD3, NTNG2, MAP4K2, TLR3, AKR1A1, TPK1, IRS1, ADCY3, ACOT9, NOC4L, SAT1, TRIM44, MVP, TSPAN33, FCER1G, MSI2, PCNX1, FLVCR1, RGL1, HYCC1, NTAN1, COL9A3, MTSS1, LHFPL2, DCPH1, MICU1, RFTN1, TBK1, TCFL5, PRKCA, ZNF34, REL, PPP3CC, CLDN9, ARHGAP33, PRMT5, FAM219B, CCR1, EIF5A, MID1, CACNG6, TMEM38B, CTIF, GNRH2, FCGRT, HLA-F, MARCKS, KIFAP3, ADM, RAB20, GBP6, STXBP5, TMEM268, LMNB1, CRIP1, HPCAL1, ACSM1, NUTF2, DCUN1D3, KCTD15, AK4, LYN, GCNT2, AGAP2, TPSD1, ARHGAP10, PML, NHERF1, MAP2K6, CCM2L, ARID5A, FCGR1A, STAC, BATF3, CLEC4C, GLI1, ZNF443, USF1, PLSCR2, CRACR2B, CD274, CLCN5, CARNS1, TRIM38, SORL1, GNB4, RFLNB, GMCL1, SLC12A3, XRN1, ZNF138, HLA-DQA2, C3AR1, PRPF40B, PBXIP1, PSMA6, CD53, FNDC10, KCNS2, PECAM1, TNFAIP3, SEMA4C, TGFA, CCNJL, IFI35, ANO9, IMPA2, APOL6, GPR155, TMTC2, UBQLN2, ZHX3, SLC38A5, HERC5, CD93, KREMEN1, TMC3, KCTD12, NEK3, PSME2, OR6N1, SBNO2, LIMK2, BCL2A1, LRRC45, RMDN2, PHEX, NFKBIA, ANXA6, DAPK1, ETV7, DOC2B, CD22, C4orf46, LIPA, SLC66A1, NBN, P2RY12, SLC30A4, SNRNP25, CCDC57, IL1B, CYFIP1, DDX60, HMGA1, THRA, APOBEC3G, GNRH1, IRF9, NRROS, EPCAM, DSTYK, RAP1GAP2, SLC45A3, SPATC1, USP6NL, B3GALNT1, IL1A, TFRC, NPTX1, SERINC5, FAM53B, H1-6, GNAQ, CTDSP1, KCNH2, HDX, FAM217B, SLC5A9, XYLT1, ALDH2, HLA-C, ATP8B4, FRAT2, RTL10, PNPLA6, ZNF395, VCL, SYNPO2, RASAL3, PRRG4, DRAM2, KIAA0825, SQOR, C2CD2L, GABRR2, EEF2K, KPNA5, PALMD, CALCOCO2, IRS2, HLA-DRA, M1AP, ACAP3, DOCK1, LILRA2, BCAR3, CFAP119, SLC1A3, NFE2L3, HES6, RASAL2, CAMK2G, PIM3, CERK, DPYD, COL15A1, ANKFY1, PADI4, BATF, DBP, EPB41L2, GRAMD4, USP10, L3MBTL1, RBL2, PLA2G4C, HFE, FAM135A, SQLE, ELK1, TAF4B, DDX47, MAP3K6, NKG7, SLF1, CXCL8, DDX10, MCTP1, CYP2U1, IFNGR2, PPM1K, DGKD, ABTB3, PDCD1LG2, PLS1, TRAM2, C5AR2, TCP11L2, TBCEL, LGALS3BP, CAMK1, PCDH9, COL24A1, ANXA11, ASCC3, PTGDR, RMI2, TNIP1, ROBO1, DRC12, GSAP, CROCC, CD244, HLA-DRB1, SP100, NPR3, TRIM25, HSPA6, NFKBIE, WASHC2A, CYP27A1, DUSP5, FAM111A, RNF113A, ZNF30, TBX19, CMTM8, CCDC9B, LBR, ARRDC2, CIMAP1B, SMIM35, NMI, C11orf21, FAM110A, DAPP1, UBFD1, MAP4K1, BNIP5, ISG15, MRPL14, MX1, APBA3, CDK20, GSTM2, SELENOI, TRPS1, SCYL3, BIN2, SYCP2, CRYBG1, C12orf76, APOL2

Column: NIHMS2130134-supplement-15.xlsx-human_E2_vs_E0-Gene_name
Genes (437): MYC, CCND1, ASAP2, BTNL9, COL13A1, EGR2, XBP1, AMOTL1, ACSM3, FPR2, MAFF, SLC30A4, MMP9, EPHA4, BMAL2, CYCS, MTHFD1, PSD3, IL11RA, CAMP, NIBAN2, CEP55, ADA2, DPEP2, BIRC3, FFAR1, EXO1, ADM, MILR1, IRF4, PLPP1, TRANK1, RAB20, SYNE2, TESPA1, SLC16A14, IFIT2, HBA2, EVI2A, MGAM, GSTM4, ENPP3, CD4, HIVEP2, MINAR1, VARS1, ALG8, ETV7, AQP9, NHSL2, SNN, WNT5A, F5, MAT2A, GGH, ARL4A, BTG3, COL9A3, ABHD12B, WDR89, SREBF1, IL1B, RBM47, SRFBP1, SLC38A1, MRPL11, CCL2, SORD, LIMS1, NR4A3, ITGA2B, LRP8, CDA, PNPT1, SAMSN1, GTPBP4, UTP20, NDFIP2, KIF18B, TGFBR1, MEGF6, DOCK10, CDC25A, VNN1, OPTN, HINT1, CD36, SERPINB10, H3C12, ECE1, ENPP1, TIAM1, LYRM7, PPIF, TGM2, KCNJ15, NFKB2, SNX10, NET1, TRAF3, MACC1, CARD9, SLC16A6, SYCP2, RRP15, TNFRSF10D, PRDM5, ADAM28, LSMEM1, IL3RA, CLEC4A, ORC6, CD177, AJAP1, FCAR, ASB2, PLXNA2, STON2, SNTB2, CKB, BEX1, CASQ1, SLC39A8, BATF, SERPINB8, MRPL1, MTHFD1L, TRAF4, DIXDC1, PIM3, CD82, CCL22, HCAR3, PKP2, RNF19B, TMEM176B, HSPH1, SIGIRR, TRIM22, IL1R1, HIVEP3, TRPM2, IER3, SIGLEC15, MRTO4, SNX25, GOLGA8O, CLCN5, SLC15A3, CYP4F3, NFKBIA, GPNMB, ZNF563, ARHGEF17, S100A4, GRAMD1B, SPOCK2, MID1, QSOX1, SIGLEC9, NOC3L, ZNF442, CHCHD7, NKG7, STAT4, FCGR3B, ALDH1A2, ARHGAP31, MT2A, AOC1, TLCD3A, WFIKKN1, CD274, SPRED2, PRSS41, ACSM1, URB2, MAOA, TNFAIP6, TIMP1, MRC1, CYP1A1, ZWINT, NLRX1, IFRD2, PHB1, CNTN4, ABCE1, SRGAP3, UBA7, SMPDL3A, YPEL1, PPRC1, CCL4L2, RAB27B, STEAP4, DUSP6, CTTN, TIGD3, CRLF2, GDPD3, LAPTM4B, OASL, ST6GALNAC2, CLMB, BIRC5, CRISP2, CDC6, C3orf38, TMEM176A, CHDH, LRP2BP, SLC24A4, IL5RA, CCR1, RHOBTB3, C3, PDGFD, NFKBIZ, BZW2, CLEC12B, GADD45GIP1, PLCD1, SIGLEC12, GGT1, TAF13, TNFAIP3, NCAPH, COXFA4L3, MYBBP1A, ESR2, GINS3, PTPRE, PER2, PTGER4, ACVR1, SLX9, DLC1, CMSS1, STAC, CLEC1B, KIFC3, CHI3L1, GTF3C6, PLEKHO1, NME2, PTX3, DUSP4, PDK3, ZBTB47, SQLE, IL2RG, CTPS1, SCFD2, DACT1, GK, KBTBD11, H2AC14, DTX4, ETV5, ITGA1, EXOSC4, KCNH4, L2HGDH, NME1, AVIL, NSMCE2, TRPM6, TLR6, PDCD4, SCN4B, THRA, EFHB, DHCR24, H2BC3, GNL3, DSE, JCHAIN, CDKN1A, DBP, GPR35, HTRA4, PLXNA1, CCL17, ADORA2A, LIAT1, ITPRIPL2, CCDC141, MFSD2A, SLPI, RELB, SELL, GOLM1, MSMO1, GAA, IL17RB, WNT5B, EPB41L2, REM2, PTGIR, HSPE1, CEACAM1, PPP1R14B, QPRT, FILIP1L, CXCL8, DDX10, DRC12, SLC1A5, STARD5, ABI3, RRM2, ICAM1, GSTP1, GOLGA8N, PAK1IP1, SLC11A2, CD22, NUAK2, BTG2, CCL23, MAST4, MCM10, CYP51A1, SLC20A1, VEPH1, ATP10B, HAL, BCL2, ACACB, LMNA, GGT5, KCNC4, CNTNAP3, POLD2, HSPA8, EIF1AX, KLHL13, G0S2, DNPH1, IRAK2, TFF3, DOC2B, SH3BP5, FBN1, ZC3H12A, FAM117B, MGAM2, MCEMP1, ALDH6A1, LGALS1, PTH2R, SLC43A3, TSPAN18, CCDC125, PADI2, AEN, HBEGF, IL1A, IGFBP2, CD69, ALG2, RD3, PUM3, TNFRSF10A, DCUN1D3, SYNJ2, MS4A7, LTB, FCGR2B, CACNA1D, IL1RN, ACCS, TNFSF13, SLC2A5, RETN, TTC22, CCL4, GATA2, TLN2, TPM4, EFR3B, IARS1, CTSF, GNAL, POU2F2, CCL3, FAM110B, SPP1, SDF2L1, PARVB, C1orf216, RPF2, POLR1C, MAP3K20, RRS1, CD44, NT5DC2, UQCC2, VMP1, CD86, RGS9, CRISP3, HCAR2, IFIH1, CYP27A1, CBX7, CD180, ANKRD55, HIP1R, JAG1, LGALSL, LACC1, SLC14A1, MRPL3, IL10RA, SLC2A6, SMIM10L2A, GRINA, IRAK3, TTC27, FSCN1, LDLR, CXCL1, ALDH18A1, LY9, MRPL14, BICDL2, CD40, GZMB, CDCA5, TCN1, POLR1F, ABHD2, HSP90AB1, GNA15, TCF7L2
